Paper: PMC13784402 (part 2 of 2)
Gene lists read by software from the paper's tables and supplementary files (Rummagene). Names were converted to human gene symbols, whatever the organism studied; row order is not kept.

Column: joces-139-264838-TableS3.xlsx-Normalized_to_H2B-Unnamed_203
Genes (1242): C3orf38, DNAJA1, TBP, TRRAP, NOC2L, CCDC71L, TMEM11, CCAR1, NUP37, STAMBPL1, ATRX, CHD1, UTP6, NUP153, GNAS, DNTTIP1, SDAD1, CSNK1G1, CSTB, PGAM1, TOX4, RRP1, TIMM50, UPF1, NUP43, RFC3, ITPR2, TMED4, PREB, CDC5L, RARS1, H2BC12, RPLP2, IMP3, HSD17B10, SF3A1, TUBB6, OIP5, INTS2, MYH9, STRBP, RPL23, APOBEC3C, SRSF8, UTP18, RPL35A, NUP88, PHIP, WDR33, MTA3, WDR12, RPN1, MIS18A, SF3B6, RBM15, LARS1, GSTP1, MCM3AP, LSM12, SH3BP4, ERP44, CASK, EXOSC2, H1-2, RPS14, LAMTOR3, GTF2I, NUP205, PRDX2, HDAC2, PKP3, JUP, SRSF3, KLK14, GAR1, NDUFS7, RBM4B, NCR3LG1, RPL13, MUC13, TRMT10C, NGDN, RBMXL1, CLTC, MDH2, LARP7, AGR2, EXOSC8, CDYL, DHFR, YLPM1, NDUFS3, FAM111A, UACA, VRK2, HSPD1, PPP1CB, CCT4, PAF1, YES1, HOXA11, NOP56, HMGN2, CIZ1, SMARCA5, SF3A3, LYAR, CASP14, SKP1, RPL31, VDAC3, ZC3H11A, TRIM41, KPNA2, PRPF19, SRCAP, TUBB3, RBM12B, LEMD2, NOL10, CTNNA1, JUND, CCNB1, CENPO, PRPF3, HACD3, RRM1, DDX39A, EMC7, DNMT3A, RBM47, RAD21, FAM111B, EIF4B, SGO1, CPSF2, INTS14, NSD2, SPC24, DOCK8, GCN1, YWHAZ, EIF3CL, DDB1, LCN2, CCT7, CRYAB, RPL12, TUBB4A, DHX8, MKI67, ITGA6, EFTUD2, CLK3, YBX3, RPL35, KPRP, CENPE, TIA1, HNRNPA1, UTP20, FXR2, DNTTIP2, SRFBP1, SHROOM2, RBM17, RFC2, PDCD11, PPP2R5E, NUP62, BYSL, PRNP, EZR, CCDC127, GOT1, EIF2S3, MOGS, MACROH2A1, ZNF280C, ORC4, CHD2, TMOD3, PSMC5, NSA2, U2AF1, MRPS11, TECR, GBP6, LRRC47, PGK1, H3-7, ZNF384, GRHL2, NSL1, TBL2, PPIB, SEPTIN10, RPL7, CBX4, TFAP2C, ATP5PO, RRAS, RPL27, ALKBH5, HSP90AB1, GNG12, PES1, NCLN, KDM5A, EMG1, MYO1C, YME1L1, PPIH, FTSJ3, DARS1, VIM, NUP133, CBX1, EIF2A, PRPF4, GNA13, GTF3C4, HNRNPU, TPM1, BRPF1, EIF4G2, SF3A2, WDR76, RPS8, DNAJC9, RBM27, CHD4, PSMD1, NUP155, MCM2, UQCRQ, SLC12A2, NFXL1, U2AF2, TARDBP, ARPC1A, NAP1L1, NSMCE2, SERBP1, NCAPD2, ULBP2, TMPO, THOC6, PARP1, MPHOSPH8, TMPRSS11B, MAFK, RPL17-C18orf32, RPL29, PALS1, PKP4, CDCA2, SPIN1, DNAJC11, PGRMC1, CBX3, MDN1, NUP214, SON, MTA2, SND1, TRIM28, SYF2, LRRFIP2, DDX17, PPP1R12A, PPP2CA, ZCCHC8, NCBP1, ARPC5L, RAVER1, ACAD9, SPEN, CCDC12, UTP11, KIF4A, RPS19BP1, NDUFB9, SGO2, HP1BP3, TFRC, SATB2, RBBP6, KPNA4, RPS27, HSD17B11, HSPH1, DECR1, CSTA, MCM5, TEX10, RPL6, AKAP8L, MORC3, RRP1B, XRCC6, XRCC5, SLC35B2, CCDC86, CHERP, XAB2, KPLCE, BACH1, STOM, TUFM, FAU, AK2, CELF1, EVPL, RPL8, RBMX2, DDX18, PIP, EXOSC7, KMT5B, PRKRA, BTAF1, NOC3L, MRPL11, CCDC137, SMC2, C11orf52, RPL14, PCNA, PRSS23, SUZ12, SFPQ, DPY30, RACK1, CWC15, TMEM237, INTS6, CYSRT1, ACTR6, BEND3, RPL4, PTRH2, DHX33, NDUFA13, HDGFL2, RTN4R, LRWD1, SCML2, URB1, RPL32, URB2, KAT6A, DDX3Y, BRD8, CDK1, SMAD4, LAMB1, MGST2, EXOSC1, USF1, MPHOSPH6, CDC40, FXR1, AKAP8, SNRPE, NUP54, CS, MAFG, U2SURP, CCNB2, EIF3A, EIF3F, MYL12B, TSLIG3A, S100A7, TOMM70, SACK1D, CCT5, TRIP12, ARHGAP32, MYL6, EIF3I, MCM6, MBD2, MORF4L1, MLF2, POLR2C, LRRC59, SRPRB, VAPB, HNRNPM, FKBP3, HNRNPF, RPL3, NDC80, POGZ, TASOR, MDH1, WDR82, PI4KA, EIF2S2, PDIA3, DHX36, ESF1, SARNP, KPNA1, LMNB2, CCT2, ATP5F1B, DDX10, PGAM5, OAT, DDX21, CGN, GSDMA, ECHS1, ATP6V1H, CFL1, ALDH18A1, ERCC6L, MGMT, PPAN-P2RY11, CEBPZ, DAPK3, EPRS1, CBFB, GIPC1, CENPC, DRG1, GSN, KPNA3, SLC25A4, ASPM, ZNF638, VIRMA, HEATR1, MAP7, DDOST, SPRR3, FLOT2, C1QBP, SACK1B, MARS1, RPL28, DEK, SP140L, RRP7A, CALR, NSD3, RBM7, SRP14, UFL1, H2BK1, COIL, RPL9, TRIM25, WDR55, SRP9, PSPC1, LEMD3, PWWP2A, NUP85, EEPD1, EIF2B3, RRP8, WDR75, ZC3H15, SRPRA, KRR1, AKAP1, COMMD3-BMI1, SIN3A, POLR1C, RSL1D1, CTCF, NCAPD3, RAB11FIP1, PPP2R5D, SAMM50, NUP160, LSR, ATAD3B, PTPN1, FARSA, SMARCE1, KNL1, BCORL1, FUBP3, INCENP, ZFP91, NIFK, CAAP1, CDCA7L, CAPZA1, NDUFA12, PRPF6, GNAI3, RIOX1, GTF3C1, METAP1, CSE1L, SRSF11, KNTC1, RRS1, RBM25, TCERG1, ARPC1B, POLR2H, CEBPD, MYADM, SNIP1, EIF5, INTS7, EXOSC6, CAVIN1, TRMT112, ARGLU1, HNRNPDL, NUMA1, S100A9, FARSB, PRR11, EPHA2, RPL27A, HSPE1, RSL24D1, S100A10, CSNK2A3, HMG20A, H2AX, DSC2, LGALS3BP, PNKP, ZNF148, PNO1, MRTO4, AFG3L2, TFAM, S100A14, PIMREG, PYM1, NOL6, BRCA1, LLPH, AQR, SMARCD2, MRFAP1, RBM28, SPRR2G, PABPN1, RPL18A, TUBG1, S100A2, MTPAP, CENPH, H1-10, YWHAH, ZMYND11, HASPIN, HDLBP, KHDRBS1, GDPD3, RPL22, MAGOH, NOP14, PRDM2, USP7, NFYB, RPL38, NPM1, TOR1AIP1, CRNKL1, SMR3B, NUP107, H1-5, SRSF4, TXN, NT5E, IMPDH2, SPTBN1, PNN, CSTF1, HOXB9, CBX6, RBM5, TASOR2, DNAJC8, APOD, POLR2K, THRAP3, NOL12, MTREX, PPP2R5A, POP1, PRKDC, SMARCD1, PELP1, NOP58, STT3B, RPL34, DDX46, BSG, SRRM2, LSM8, DPY19L1, ZCCHC9, POTEE, NCCRP1, ADNP, RPF1, CDCP1, GSTM3, SUCLG1, MPRIP, MISP, DDX5, BRI3BP, NUP93, TOP1, SF3B1, FLNC, KMT2A, GNL3, LAD1, RBM34, TIMM23, SLC25A11, RAD50, EXOSC5, NOP16, BANF1, SHMT2, DDX50, SMC4, SRP68, NDUFS4, RPL36AL, UBE2I, BCOR, EIF2B4, ATP6V1C1, IGF2BP2, RPS16, EIF5B, GNG5B, YBX1, PLRG1, G3BP1, DSG2, EEF1E1, GATA6, ILF2, GLUL, RRAS2, HSPA9, CMSS1, QARS1, FN1, EED, GTPBP4, SPRR1A, PURA, HIP1R, NCBP2, NHS, RPS26, PTDSS1, PRP4K, MTF2, POLDIP3, DNAJA2, RAB11B, SPRR1B, GOT2, IQGAP1, STUB1, TUBA1C, NUF2, P4HB, ARF4, SYMPK, SRSF9, ZNF518A, GALK1, MAD1L1, TIAL1, SFN, UTP14A, MCM4, ZNF326, ATP6V1A, NOP53, UTP3, CACYBP, PEBP1, GSTK1, YWHAQ, LSM4, NUP50, PSMC3, H1-4, WIZ, CSTF3, SUPT16H, GATAD1, DNAJB6, TMEM43, SLC27A2, MAT2A, RUVBL1, APOOL, CHAF1A, MYO6, S100A16, IK, RNPS1, PRDX6, NR2F2, CAP1, EIF6, USP3, SMARCA2, SHTN1, TRIM56, CBX8, RSF1, DSG3, NCOA5, NFYA, NDUFA7, SMARCC2, COX5A, NSMCE4A, FUS, PHF14, TIMM8B, SNRPG, RFC1, CENPB, HJURP, TEAD4, NIP7, SNRPA, SRBD1, LSM6, NUP210, SLC2A1, HNRNPA0, NUP58, TEAD1, STAG1, RECQL, KIAA2013, SRP72, EIF3D, DDX3X, RNF6, LSM7, RBMX, SNRPD2, SGPL1, HNRNPH3, DDX42, PWP2, SNRPB2, MCM7, ACTA1, CLIC3, ILF3, PLK1, PSMA8, AIFM1, MACROH2A2, XRN2, VCP, PCF11, RPS15A, FOXRED1, MPHOSPH10, RPRD1B, NARS1, SNW1, AKAP9, STAU1, OGDH, SPRR2F, SYNCRIP, AHSG, TAF4, YWHAG, S100A11, STK35, CCDC47, USP39, RPS28, NHP2, ATP6V1B2, JUNB, CDCA8, FLNA, POLR2D, POM121, CCT6A, ZW10, STAU2, RPL10, KIF5B, WDR18, HELLS, NOL7, ZNF592, SUPT6H, TAX1BP1, SMU1, RPS6, DHX9, PSMA5, RFC5, CNOT2, NAA40, C3, SRPK1, NUFIP2, SMARCC1, CSTF2T, DAXX, RAE1, RPL13A, CDKN2AIP, BCAS2, RBBP4, NSUN2, RPS19, DDB2, RPL23A, SET, GPC1, CDH1, PCNT, UBQLN4, NACA, BAZ1A, RIOX2, HOXA13, CHAF1B, NDC1, SART1, EIF3H, CCDC59, EXOSC3, LAMTOR2, STRAP, ZNF292, UBTF, RPL19, DHCR7, UHRF1, AUP1, SERPINB1, RNF2, SUPT5H, RTCB, MTX1, TRA2A, BMP2K, BRIX1, PWP1, POLR2B, IPO7, DYNC1H1, PMF1, DDX6, ERICH5, KIF20A, TAF10, PRMT1, PPIL1, HSPA8, INTS5, VAPA, PDS5A, PPP2R5C, CHRAC1, RRP36, RPL5, EPN2, SHROOM3, SPTY2D1, NUP98, PPM1D, SRSF6, DDX56, MTX2, CBX5, BAZ1B, CCDC71, NDUFB8, TRA2B, INTS4, RBM3, ZWILCH, RHOA, BAG2, BMS1, KIF23, PPL, UIMC1, IDH2, CDC42BPA, RRP12, ZWINT, CAV1, DIDO1, LARP1, DHX15, RBM19, NUP188, MIDEAS, SSR1, KTN1, FOXA1, DNAJB1, LUZP1, SIRT6, ITPRID2, MAN2A1, OGT, CFL2, SUV39H2, RPL15, YTHDF2, SF3B2, DSP, C11orf98, WDR3, DDX1, CHCHD3, GNAQ, PDAP1, DDX23, TMED9, NBN, HSPA4, GORASP2, LYN, RPLP0, SRSF7, MYO5B, CAPRIN1, MPG, GIGYF2, CRABP2, S100A8, MYO1D, XPC, ERLIN2, NCAPH, EML4, HNRNPH1, C12orf75, GPRC5A, CORO1A, RAB14, POLR1A, NOL9, HMGB2, ARF1, ATP1A1, NLE1, RNF169, STOML2, SH3BGRL2, CENPL, RIF1, CENPQ, TPR, CYC1, EPB41L1, RPLP1, GRSF1, EIF3G, TCP1, TMED10, FBXO28, EDC4, CHD5, EMC1, GNL3L, GOLGA2, FSAF1, RFC4, TLN1, SENP3, HNRNPA3, RBM42, ERH, LBR, AIMP1, H2BC11, KIF22, DDX47, LAMTOR1, AP2M1, CIRBP, YTHDF3, HMGA2, EBNA1BP2, RCL1, RPRD2, EIF2S1, EIF3B, ZC3HAV1, SSB, PPP2R1A, GRWD1, RAI1, HSP90B1, CTSD, LMNB1, CENPT, DIMT1, RAD23B, CSNK1A1, FARP1, KAT7, RUVBL2, H2AC21, RPP25L, PRDX1, UTP23, KPNB1, ATAD3A, RPL18, CDH3, ACTBL2, BUB1B, RAB35, RPS13, RALA, DHX57, CHAMP1, SNRNP200, SPRR2A, CDC50B, MRE11, TRIP4, NAT10, RLF, G3BP2, TWF2, DLGAP5, TPX2, TF, RBM8A, RPL36, NUCLEOLIN, SAFB2, TWF1, TPRN, H1-0, EEF1G, PA2G4, SF3B4, TYMP, DAZAP1, ATP2A2, AP2A1, UTP15, CUL4A, ATP6V1D, ARPC3, PTBP1, LIMA1, RPL24, SP3, GNA11, PSMD3, NMNAT1, ERLIN1, BTF3, CAPZB, THOC3, DCAF13, GZF1, ORC1, TIMM8A, BUB1, DSC3, EIF4A2, PLCB3, ZFR, RAB5A, HSPB1, CGGBP1, GAPDH, MTHFD1, LUC7L3, KIF2C, HSDL2, LRIF1, ISG20L2, CDC20, VPS72, SNRNP40, SOD2, LAS1L, SIPA1L3, ZNF281, UHRF2, TOP2A, SEPTIN9, BCLAF1, SNRNP70, CTDSPL2, FASN, NIPBL, CEBPB, DNAJB11, TSR1, SRSF2, NOS1AP, SPECC1L, DKC1, HNRNPL, UNC45A, ZC3H4, LRPPRC, MOV10, RCOR1, C5orf24, WDR74, SLC25A5, MAK16, LDHB, UBAP2, CUL4B, KDM2A, ZNF280D, TST, NSMCE1, UQCRB, STAG2, EIF3L, ATP13A1, TCF7L2, BUB3, NUDT16L1, HNRNPUL2, WDR1, RPSA, UQCRC2, C1orf35, UTP25, GTF3C3, ARID1A, KRT78, DNASE1L1, CCT3, RPF2, ATAD2, HIP1, LRRC1, EEF2, MBD3, EEF1A2, LONP1, GPD2, ZNF428, DDX41, ALYREF, PSIP1, PLS1, CENPF, NSD1, DMAP1, CRCT1, SMC1A, ILK, ELF1, WDR43, RPS27A, CCAR2, DIS3, HMGA1, SPRR2D, CCDC124, SCAF4, RAP1A, ENO1, RPS15, XPO1, HSD17B4, HMGXB4, RPL26, COX7A2L, CDK5RAP2, DLD, DSN1, TIMM13, SOD1, HIRA, MIS12, KHSRP, SMNDC1, HNRNPD, KIF20B, PLD2, PCBP1, RRBP1, CENPI, YARS1, LIMS1, CORO1B, PARK7, CBX2, WBP11, MIS18BP1, BOP1, HDAC1, ZMYM3, ZNF593, PRKAR2A, RRP9, C1orf174, ALDH3A1, HMGN1, AHNAK, PLEKHG3, EMD, HMGN3, ITPR3, SRSF5, SNRPA1, RPL7L1, RBM14, RHOF, HNRNPA2B1, PHB1, GNB1, FEN1, DNAJC25-GNG10, CTNNB1

Column: joces-139-264838-TableS4.xlsx-Heat_map-Unnamed_2
Genes (140): CDCA8, DLGAP5, HMG20A, SUV39H2, SMARCE1, KIF2C, XPC, SGO2, CDCA7L, HMGA2, NUP133, H2AC21, SMARCA5, SMC3, CENPC, RBM17, H2BC11, CENPO, H3-7, NUP88, NUP98, NUP107, SMC1A, RUVBL1, HMGN4, KNL1, HDAC2, MACROH2A2, SMC2, DNAJC11, NUP160, HMGN1, BUB1, KAT7, H1-10, NUP205, CTCF, CBX2, H1-4, MISP, EMD, BUB3, CCAR2, BUB1B, RRP7A, CDC5L, INCENP, NSMCE4A, H2AX, NUP54, FAM111A, S100A14, NUP50, CBX3, CBX1, PPP2CA, TFAM, PDS5A, CBX5, SCRIB, KIF4A, H2BC12, NUP43, LMNB1, H2BK1, NUP155, SUV39H1, CHAMP1, SAP18, DEK, RIF1, NSL1, POGZ, KDM2A, NUP214, HMGN3, MAD1L1, CENPB, ZW10, NCAPH, SAFB2, CHTOP, PDCD11, TPX2, NUP37, EZH2, SMC4, SMARCC1, ORC1, CENPI, DDB1, KDM5A, NDC80, PARP1, RUVBL2, HMGN2, NUP153, PCNA, SRBD1, NUP62, SGO1, NUP93, CENPE, CBX8, CHD4, HDAC1, KNTC1, SPC25, MBOAT7, SUZ12, NUP85, HP1BP3, CHAF1A, KMT2A, NCAPD3, CENPP, KIF22, KIF23, CHD1, LMNB2, NUF2, RBBP4, TOP1, NSMCE2, SUPT16H, HMGA1, DSN1, TOP2A, MPHOSPH8, RCC1, RUNX2, NCAPD2, DMAP1, RSF1, H1-0, NSMCE3, MCM5, EED, STAG2, ZWINT

Column: joces-139-264838-TableS4.xlsx-Heat_map-Unnamed_3
Genes (182): CDCA8, PCNA, DSN1, SMC6, SUV39H1, AURKA, RUVBL2, MCM5, CRYBG1, NUP155, TPX2, KAT7, H3-3B, KIF23, ORC1, NUP88, CHAF1A, H2BC11, HMG20A, RANGAP1, AURKB, TFAM, MACROH2A1, EMD, DLGAP5, NUP160, SUMO2, KIF2C, NCAPG2, XPC, CENPU, NUP98, SAFB, HDAC1, H3C14, TP53BP1, H2AX, EHMT2, CENPE, DMAP1, MEN1, SPC25, H2BK1, RUVBL1, NCAPD3, LMNB1, RBBP7, PDS5A, NUP85, MAD1L1, H2AC21, BUB1, CBX1, SGO1, SUV39H2, CENPO, KDM5A, CTCF, RBBP4, VRK1, SCRIB, SPDL1, SMCHD1, H4C15, HDAC2, STAG2, CCAR2, CBX2, NDC80, NUP62, NUP153, HMGA2, KMT5A, KNL1, MACROH2A2, NSMCE2, SGO2, SMC3, SMC5, HMGN2, SMARCA5, HMGA1, DEK, SMARCE1, RIF1, NUP37, POGZ, NUP50, H1-4, EED, BUB1B, H2AC4, SUPT16H, H2AZ1, H2BC12, NCAPD2, HMGN1, H3C10, BPTF, CBX8, NSMCE4A, SUZ12, TOP2A, DNAJC11, CHD4, SSRP1, NSL1, NUP107, KIF22, SUMO1, NCAPH2, RAN, KMT2A, NSMCE3, EZH2, KNTC1, H1-0, MPHOSPH8, PARP1, ORC3, NUF2, ZWINT, SRBD1, TOP1, SAFB2, CHAMP1, MISP, SMC1A, H1-10, H3-7, HMGN3, PHF2, ZW10, RBM17, NUP54, LMNB2, RUNX2, CHTOP, BRD1, PDCD11, CENPB, KIF4A, SMC2, TOP2B, CDCA7L, SMARCC1, SMC4, NCAPH, CHD1, PPP2CA, RSF1, DNMT1, CENPI, NCAPG, RCC1, RANBP2, DDB1, NUP133, NUP43, NUP93, MBOAT7, CENPP, HMGN4, FAM111A, CBX3, RRP7A, KDM2A, CENPC, CDC5L, CBX5, MDC1, NUP205, NUP35, HP1BP3, CDC42, INCENP, EHMT1, S100A14, NUP214, BUB3, SAP18, H2AC18

Column: joces-139-264838-TableS4.xlsx-Heat_map-Unnamed_203
Genes (127): NUP133, HMGN2, KDM2A, SMARCA5, CENPI, NUP107, NUP54, NDC80, NCAPD2, ORC1, RBM17, NUP43, NUP155, NCAPD3, SGO2, H2BK1, ZWINT, CTCF, KAT7, MPHOSPH8, KIF22, S100A14, POGZ, CHD4, STAG2, CHAMP1, DLGAP5, HDAC1, CDC5L, NSMCE4A, H1-10, NCAPH, KMT2A, CENPB, RBBP4, NUP160, NSMCE2, NUP153, CENPO, HMGN3, PARP1, INCENP, RIF1, NUP205, KIF4A, MISP, H1-0, EED, HMGA2, NUP214, CBX5, KIF2C, NSL1, DEK, PCNA, SMARCE1, TOP1, TPX2, LMNB2, KNL1, SUZ12, HDAC2, H2AX, KNTC1, NUP37, TFAM, CCAR2, NUP93, RUVBL2, H2AC21, NUP50, NUF2, SMC1A, EMD, RRP7A, PDCD11, HMGN1, H2BC11, SUV39H2, XPC, ZW10, RUVBL1, SGO1, SMARCC1, SRBD1, HMG20A, MAD1L1, NUP88, CBX3, H2BC12, DSN1, PDS5A, BUB1B, CHD1, RSF1, BUB1, PPP2CA, CENPC, SAFB2, LMNB1, NUP85, MACROH2A2, MCM5, CHAF1A, CDCA8, KIF23, DMAP1, CBX2, FAM111A, NUP62, BUB3, H1-4, CENPE, CBX8, TOP2A, CBX1, SMC4, DNAJC11, HP1BP3, SUPT16H, CDCA7L, NUP98, H3-7, SMC2, DDB1, HMGA1, KDM5A
